Source: Rummagene, which extracts columns of genes from supplementary tables. Genes are given as human symbols even where the study used another organism, and not in the table's order.

Genes (5): PSMA1, THBS1, GM2A, XPOT, RAB27B
Column: ijms-19-02257.nxml--Gene_Name
Caption: 69 proteins of interest (**Table 1**)  List of 69 selected proteins that were imported into the Knowledge Explorer, with protein names, gene names, accession numbers and LfQs * obtained for proteins of FTC-133 cells, before it was used for searching UniProt. LfQ * values for MCF-7 cells are given for comparisonLfQ * [1g]RAB27BXPOTNMT2FUCA1THBS1IGFBP2CBLUBE2D1USP11BLOC1S1GALK2TP53I3ZFYVE26C3orf17FASTKD5HS2ST1SZRD1UBE2Q1SYVN1SLC35B2NEK9CHMP7GTF3C6AIDAGPATCH1ADI1DUSP23C20orf27DNAJC5CBX8BIN3TBC1D13IGBP1ANKRD52THOP1AGPAT9HBA2UBE2D3GM2AKDM2AGSSTMEM263BRD2GCLMPPP5CPTGR1PIN4TXNDC17PSMB3HSP90AB2PDDTOSTF1UFM1APOBCRABP2PSMA1HMOX1COPB1CKBNQO1PSMA6TPT1DSTNTXNCOPB2STIP1PFN1NSFCFL1

Paper: PMC6121900
